Paper: PMC5805394
Gene lists read by software from the paper's tables and supplementary files (Rummagene). Names were converted to human gene symbols, whatever the organism studied; row order is not kept.

Column: v1.xml-Table_4-Unnamed_0
Genes (10): CBX6, DPH2, FOSB, GBA1, HLA-C, NPS, RAMP1, RBM47, ST14, TPH1
